Paper: PMC11890959
Gene lists read by software from the paper's tables and supplementary files (Rummagene). Names were converted to human gene symbols, whatever the organism studied; row order is not kept.

Column: v1.xml-Table_1-MTases
Genes (28): NNMT, PRMT3, NSD1, PRMT6, KMT5A, CARM1, EZH1, PRMT9, PCIF1, GNMT, SETD7, DNMT1, PRMT7, NSD3, METTL16, PRMT8, SETMAR, PRMT1, NSD2, DOT1L, PRMT5, KMT2C, KMT2A, PRDM9, SMYD2, LCMT1, EZH2, PEMT
